Source: Rummagene, which extracts columns of genes from supplementary tables. Genes are given as human symbols even where the study used another organism, and not in the table's order.

Genes (7): CYP1A2, CYP2C9, CYP2B6, CYP2C8, CYP2A6, CYP1B1, CYP1A1
Column: v1.xml-TABLE_1-Recombinant_CYPs1

Genes (6): CYP3A7, CYP2E1, CYP2D6, CYP3A4, CYP3A5, CYP2C19
Column: v1.xml-TABLE_1-Unnamed_3

Paper: PMC4579064
